Paper: PMC7236922
Source: Rummagene, which extracts columns of genes from supplementary tables. Genes are given as human symbols even where the study used another organism, and not in the table's order.

Column: 12944_2020_1279_MOESM3_ESM.docx-0-Gene
Caption: using the TransZol Up Plus RNA Kit (TransGen Biotech Co., Ltd., Beijing, China, Code #ER50**1**)  Additional file 3: Table S1. Primer sets of targeted genes
Genes (14): CERS2 CERS3 CERS4 CERS5 CERS6 GAPDH S1PR1 S1PR2 S1PR3 SPHK1 SPHK2 SPTLC1 SPTLC2 SPTLC3
